Paper: PMC10113635
Gene lists read by software from the paper's tables and supplementary files (Rummagene). Names were converted to human gene symbols, whatever the organism studied; row order is not kept.

Column: Table_2.xlsx-Sheet1-ID; Table_2.xlsx-Sheet1-ID_1; Table_1.xlsx-Sheet1-ID
Caption: Based on 7 signature genes, we clustered **2**  Expression levels of cuproptosis -associated genes in samples from subtype B of Ulcerative colitis  Click here for additional data file
Genes (60): ABCB1, ABCB6, ACLY, AOC3, AQP1, ARF1, ATOX1, ATP7A, ATP7B, BACE1, BCL2, CA3, CBS, CCL5, CCS, CD274, CDKN2A, COX11, COX17, COX5A, CP, CYP2D6, DAPK2, DBT, DLAT, DLD, DLST, FASN, FDX1, GCSH, GLS, LDHB, LDHD, LIAS, LIPT1, LOX, LOXL2, MAP1LC3A, MAPK1, MT1E, MT1F, MT1G, MT1M, MT1X, MT2A, MT4, MTF1, PDE3B, PDHA1, PDHB, PDK1, S100A12, SCO1, SCO2, SLC25A3, SLC31A1, SOD1, TYR, ULK1, VEGFA

Column: Table_1.xlsx-Sheet2-UBE2D1
Caption: 61 cuproptosis-related genes in all samples of the two subtypes A and B ( **Supplementary Tables 1**)  Expression levels of cuproptosis -associated genes in samples from subtype A of Ulcerative colitis  Click here for additional data file
Genes (12): CD274, LOXL2, MAP2K1, MAP2K2, PDE3B, SCO1, SLC31A2, SOD1, TYR, UBE2D2, UBE2D3, UBE2D4
